Paper: PMC6109445
Source: Rummagene, which extracts columns of genes from supplementary tables. Genes are given as human symbols even where the study used another organism, and not in the table's order.

Column: 13659_2018_168_MOESM1_ESM.docx-0-Page
Caption: Electronic supplementary material 1 (DOCX 1752 kb)
Genes (16): RPS13 RPS15 RPS16 RPS17 RPS18 RPS19 RPS20 RPS21 RPS23 RPS24 RPS25 RPS26 RPS27 RPS28 RPS29 RPS5
